Paper: PMC5270321
Source: Rummagene, which extracts columns of genes from supplementary tables. Genes are given as human symbols even where the study used another organism, and not in the table's order.

Column: 13072_2017_111_MOESM4_ESM.xlsx-ST2-Unnamed_20
Genes (326): PGAP1, RNF150, PLCG2, DOCK2, MEGF9, GABRP, RPS4Y1, VASH1, SPMIP3, TMEM229B, DIPK1B, BTAF1, ARHGAP22, PNLIPRP2, ADAP1, PRICKLE1, MGAT5, KIF5B, PEAK1, MAB21L4, NUBP1, HLA-DQB2, ITPRIP, GSTT4, PCNX1, B3GALT1, SPON1, TTC39C, SKIDA1, SNCAIP, ADAMTS12, NTM, MACO1, CATIP, SOX5, BLM, NFIA, CLMP, FBXO27, LIF, SNX9, MRPL28, UPF1, ADGRD1, COL4A2, OPCML, SIK2, CPEB4, VOPP1, PRKCA, DYNLL1, BCAN, SLC6A1, ARHGAP18, HDAC11, SDK1, TBC1D16, TBCD, DENND3, NDUFAF1, SLC8A1, PGGHG, ZDHHC17, BRSK2, ABHD8, DAB2IP, RTKN2, GRAMD1B, MFHAS1, ANKLE2, PTGR3, NT5DC3, CPXM2, TOP2B, SFTPA2, TBPL1, PHC3, B3GAT2, TAFA2, SLC4A10, PTGFRN, GSTT1, GFPT2, LGR4, HECW1, IQSEC1, GTF2E2, PTPRG, EIF3E, LMNTD1, TSPY4, LAMP3, IGF2R, TMEM165, CYP7B1, REV3L, GALNT9, DOCK10, ANTXR2, SLC9D1, SRSF9, ACP6, TIAM1, HECA, CEP350, TMTC1, HEY2, PCED1B, GIMAP1, TET1, TMEM182, CACNA2D1, DIP2C, UST, ANK3, MPPED1, ORC5, AAK1, SCD, HLX, TRIO, MEGF11, CBX7, KLHL29, COG7, DYRK4, CAMKMT, THAP6, PATJ, THG1L, HLA-DQB1, RNGTT, STARD9, NLRP2, GLI3, RPH3AL, IL12A, ICA1L, NCAPH, TRAPPC12, HEXD, IFIT3, MYO1D, THSD7B, MGMT, TMEM100, TLE4, PI15, FBXL14, PLA1A, FILIP1, BMP7, C1orf21, C1orf159, FNIP2, MAGI2, SLC16A8, TNFRSF19, TENM4, GRK5, CLPTM1, PARD3, LAMB1, GLT1D1, TMTC2, CREG2, DNAH9, ASCC3, ARHGEF10, VPS72, KRT38, CYYR1, GALNT10, CIT, GRIK4, CLMB, RFTN1, WSCD2, FOXI3, GAK, MYOM2, PLXNA2, CDH4, B4GALT6, FCRL3, SPDEF, GABRB1, SFXN1, IL12RB2, SMC1B, AMZ1, HLA-DQA1, ZC3H11A, ATXN7L1, RAMP1, RIT2, DOCK1, HAAO, DOCK4, ZIC5, FOXK2, USP47, ACTN3, RXYLT1, PDE7B, ALG1L2, KLHL21, CRYBA4, FMN1, JAK2, CNTRL, CPQ, FAM120B, GNAI3, LOC391322, USP7, CD80, CLYBL, NDUFA10, EFNA5, GPATCH8, C5orf34, PRTN3, ZZEF1, AOPEP, SLC2A1, SERPINA6, MFSD6, MED27, PLPP4, ATP9B, SLC12A8, KIF26B, EIF1AY, PLEKHH3, SH3BP5, GP5, FRMD4A, TGFBI, PPP1R2C, C1orf174, NMNAT3, TNFRSF21, OR2A5, IGSF21, XXYLT1, SDK2, AP2A2, POLE, DAB1, PREX1, UBAP2L, SORCS2, MPP4, FOXK1, ESYT2, RAB11B, STX8, KRTAP5-7, MDGA1, RASAL2, PIEZO1, PROSER2, APCDD1, WDR72, DIP2B, PSMA7, CEP19, TRABD, GRIK5, WDPCP, PAG1, AXIN2, LPCAT1, RDH12, MUS81, CACNA2D3, GALNT5, AASS, MBTD1, PRKAA2, KCNJ6, CDH11, PBX1, TRIML2, RFLNA, POU5F1B, NCR2, IFIT2, DDX31, TMSB4Y, SLC1A7, UBR3, HDAC4, PLXNB2, MYPOP, MRGPRX2, GLI2, CRYGC, NDUFAF2, PLXNC1, SERGEF, SPEG, PYDC2, IQCH, SORBS2, MYBPH, ZFYVE28, BICC1, WDR36, ZFAND2A, ZFHX4, ELMO1, PLVAP, SACM1L, WTIP, TPP2, MAP3K13, CDKAL1, VANGL2, NPHP4, BHLHE41, CAPZB, EFCAB13, ASAP1, SGIP1

Column: 13072_2017_111_MOESM4_ESM.xlsx-ST3-Unnamed_20
Genes (195): CCDC88C, DLGAP2, AHSP, NKAIN2, PRKCA, GALNS, PARD3, ARHGAP18, BLM, SMYD3, SORCS2, CBLB, THSD4, SSMEM1, PYROXD1, BTN3A2, MED27, COL4A2, PATJ, CEMIP, DERA, PCED1B, OR8D4, PAG1, CPNE6, DOCK4, PODN, WDR27, PGBD5, DOCK1, TRRAP, HLA-DQB1, ZNF157, ADARB2, CUL3, PTPRZ1, MT2A, IL12RB2, IGF2R, EPPK1, SPON1, EIF3E, DBH, VENTX, SRR, ALOX12, HCN2, CDH22, SELENOT, KCTD19, FBXO27, SERPINB9, SNORC, RAB12, AOAH, PARP12, SNTG2, ANOS1, PYDC2, ZNF714, PCGF3, SNX31, TMEM100, CSMD1, LAMB4, GZMK, KIF26B, DEFB128, HHLA1, CCNY, PXK, FCRL3, MAN2B1, ADGRD1, FAM120B, CNKSR3, MYOM2, CDK14, ACTR3, PDE11A, PDHA2, PUM2, POLE, CYYR1, GPC5, IFNGR1, NDUFAF2, ADGRL3, UST, PNMA2, IQGAP2, NXN, TMEM244, MEAK7, ITGA11, APBA1, RALGPS1, ROBO1, FBN1, MYH15, OR52M1, SPDEF, AMELY, ZNF827, XXYLT1, FRY, VN1R5, SH3PXD2B, PAPLN, LDLRAD3, TMEM40, SLC6A18, ATP9B, KLF12, SLC4A10, RASA3, B3GALT1, FMN2, CPQ, ZCCHC24, ABI3BP, MTARC2, SRY, XYLT1, FHOD3, TMEM229B, FAT3, RFTN2, ZNF831, SGIP1, WRAP73, SH3PXD2A, FAP, RSF1, APCDD1, PLEKHF2, MAP3K13, JMJD1C, PLXNA2, NME6, NCAPH, GATA5, CORO1C, ZNF608, CDK2AP1, SLC8A1, PDIA6, TAFA2, DOCK10, ABHD6, EFNB2, ZNF665, MTUS2, ADAMTS17, C1orf159, KLHL29, FBXL7, JPH3, TMCC2, TMT1A, BICDL1, PREX1, GLT1D1, GRIK5, TBCD, SMAD3, SLIT3, RETREG1, L3HYPDH, HLA-DRB5, C2orf69, SEMA5A, SERPINB6, BMPR1A, TBX21, MFHAS1, CLYBL, MAGI2, PPIF, AKAP6, RAET1E, CHP2, ERICH1, TSC22D2, NLRP2, LRP1, ARHGAP15, TSPY4, C1orf21, SNAP47, DNAH9, AP2A2, GULP1, FAM194C, TG
